Paper: PMC12865195 (part 1 of 2)
Gene lists read by software from the paper's tables and supplementary files (Rummagene). Names were converted to human gene symbols, whatever the organism studied; row order is not kept.

Column: 41698_2026_1278_MOESM3_ESM.xlsx-Supplementary_Table_8-Gene_name
Genes (1643): TBPL1, FTL, ORC6, PCBP1, SCAND1, IGFBP4, FH, ASS1, PTMA, AGPAT5, SRP9, INTS15, NME2, UBA52, SELENOS, PTTG1, RPL37A, UBE2N, RPL13, SNX12, HS6ST1, FAM167A, RAB5IF, YWHAH, LUC7L3, MAN1A1, HNRNPK, HOXC4, TRAP1, DNTTIP2, NAB2, NR2F6, BRIX1, PRDX6, SLC38A1, UQCRFS1, NDFIP1, TSC22D1, FTSJ3, TCEAL8, RETREG2, GGA2, CCT6A, NPY, SQLE, TMEM41A, CSNK1A1, MAT2A, ANAPC13, EPRS1, PSMD14, CDK5R2, NUCKS1, MANBAL, FEM1B, KCNK3, XPO7, PDCD2, FTH1, MPLKIP, CALM3, ENO1, RNF167, BTG1, CISD1, PPIA, FAU, ID1, BLOC1S4, MCTS1, PLPBP, DPM3, TMEM60, CDK4, IER5L, CHPF, GTF2H5, B4GAT1, MAPRE1, MRPL45, PSMA7, RAB5C, UQCR10, PSMD12, PPAT, ICAM2, CAND1, BMI1, SAMD1, KGD4, PARP1, METTL2A, B3GNT2, C11orf98, SCARB2, VPS25, DNTTIP1, WDR77, CKAP5, EGR1, ARV1, UQCRC2, UBE2Q1, RPL18A, CHRNA5, BRAT1, PRDX3, TMED7, YTHDF1, GPX7, XBP1, SLC39A6, ATRAID, PSMB4, PELO, SLIRP, H1-0, NDC1, ZCCHC3, SLC25A33, DEK, WDR45B, MRPS14, TMEM248, DPM1, SOX18, COPG1, FIS1, MRPS21, TOMM5, ATP5PF, SOX12, SND1, EIF3J, KIF5B, HNRNPDL, UQCC4, CD320, GNAS, AUP1, MAP2K2, GNB2, MT-CO2, P4HB, UTP3, EIF1AX, ZNF581, CYSTM1, SHC1, RPL31, TMEM250, COA3, NSL1, BOLA1, SSR2, ATP5F1A, BAX, ADIPOR2, MYCN, NCAPG, ANKRD40, VAT1, SEPTIN2, REXO2, TNPO1, ADAM10, THAP12, ACTB, PDXP, RPS3A, CKB, NXT1, NSMCE3, H2BC12, NGDN, RPL7, NDUFA13, RPS8, DUT, MARCHF4, BAALC, REXO4, BAG3, PTDSS1, ZDHHC7, NUP50, LARP4B, SGTA, SPCS2, RPE, UBFD1, COQ9, FASN, TIMM9, SLC5A6, YWHAE, SLC35G2, CSNK1G2, RPL17, DHPS, FSD1, GDI2, ELAVL1, MESD, HNRNPH3, UBE2J1, DHX36, MCRS1, SSR1, ZMIZ1, LYL1, TFAP2B, FIBP, MRPL14, DDX17, TIMM17A, NDST1, KDELR2, PROX1, TPGS1, PPP2CB, C19orf53, PLOD1, LSM10, STARD7, MPV17L2, CIAO2B, SLC30A1, STUB1, EMC4, CTNNAL1, CCT3, SCG3, GID8, MRPL16, AHCY, RUVBL2, DNAJB6, SRP68, MRPS26, MRPL44, TCAF1, EMC8, TMEM147, RPS14, MRPS15, WSB2, RAB8A, CEBPZ, ARL6, SEC62, HTATSF1, MGME1, CHCHD2, TUBB, SNRPD3, POLR1C, PDCD6, ADGRA3, ISCA1, HIKESHI, RPSA, PTTG1IP, HNRNPUL1, RAB14, NAT14, DESI1, UQCR11, MAD2L1, GOT1, TIMM13, SCD, NUCLEOLIN, ARPC5L, RRN3, MXRA7, HAPSTR1, YTHDF2, ESYT1, EEF2, MZT1, PPIF, UCK2, SAMM50, COQ5, TSPO, ADAMTS19, CCT7, GNAI3, ANAPC16, PARK7, SGCB, ID3, EOLA2, EFTUD2, TIMM44, GMNN, HACL2, NUP205, C5orf15, RPL35A, SNX5, TRIB2, CACNG4, RBM3, IDH2, RPS2, RSL24D1, PLXNA1, PPP1R15B, NAA50, MRPL36, PFKM, CDCA8, PRELID3B, PSMD4, PRDX1, TMOD3, SF3B4, STMN2, UBAC1, DDX49, PRELID1, RAD23B, MIA3, TKT, PI4K2A, GPAT4, EIF2S2, PAQR4, USP12, GTF3C5, DEGS1, SNX17, SRSF9, MTPN, NAP1L4, ATP5F1E, PTRH2, CRKL, RTCA, SLC7A1, LIG3, GTF2F2, MNAT1, APH1A, HAND2, AKIRIN1, GTSE1, MICU1, MRPS31, ABT1, NDUFB7, RTN2, CCND1, YME1L1, DAP, RPL19, ATP6V1F, PCNP, DAP3, TMEM9, PCBD1, SRSF6, DDX23, DDA1, BLOC1S2, NME1, TMX4, ATP5MC2, GSTP1, GAL, FAHD1, SNF8, TMED9, NDUFAF4, PAPOLA, RTL1, ECI1, DPH7, VGF, PHB2, MRPL58, FBXL15, SLC30A9, L3MBTL2, H2AZ1, UBE2K, UTP4, TBCC, MRPL12, SLC1A5, PRKDC, CAMLG, RCOR2, FAM32A, PABPC1, SRSF8, MRFAP1, FKBP4, DDX24, NDUFC2, SORD, ABCF2, MLLT11, PPP2CA, AP3S2, CDC42EP3, LRRC8A, RPL36AL, HSPA5, ASF1B, NCAM1, TERF2, TIMM29, PPP5C, LIMD2, EEF1A2, LYN, H3-3A, SSU72, TSPAN3, HNRNPF, MPC2, HIGD1A, NOLC1, UBA2, CARHSP1, KLHDC3, RACGAP1, RCC1L, TARDBP, DCTN5, GPX3, SLC71A1, PSME3, RNF114, DMAC1, CCDC47, H2AX, ROMO1, CYB5R3, GDE1, ZC3H18, MRPL3, STOM, CBX3, ATG4B, UBL4A, UBB, SV2A, GLO1, METAP2, RNF113A, FUNDC2, CLPTM1, RTN3, EMG1, LEPROTL1, CAPRIN1, MAP1B, EXOSC4, SAR1A, INA, SRA1, MREG, FAIM2, SLC39A3, ACAT1, NT5C, UTP25, GPI, GATA3, UQCRH, URM1, LTAP1, PSMC1, KCNJ8, NCLN, POLR1D, ARL6IP1, HMOX2, METRN, RGS16, PPP1R11, RPS7, UBE2V1, LEMD2, PSMD10, ZNF207, RPL27A, SUPV3L1, ERGIC3, B4GALT5, ASF1A, BTG3, PRADC1, DNAJC12, MCL1, NT5DC2, TUBB3, ATP6V1D, EMC6, CCNI, FADD, CHCHD1, CIAPIN1, ARHGAP11A, SRSF1, LSG1, MT-ATP8, NDUFB5, GLRX5, KIF20A, SNAPIN, ERP29, FHL1, PCIF1, ANAPC7, C15orf61, SLC2A4RG, NPM1, MRPL50, ZNF593, CMTR1, DIPK1B, MRPS18A, HSP90AA1, MFSD12, SF3A1, XRN2, GNB1, RBM18, GTF3A, SPDL1, RPLP1, ZNF622, OSTC, VPS29, DPCD, FASTKD4, FBL, HIRA, EIF4B, CLPTM1L, COX6A1, WDR74, AQR, NUP210, DCTN3, PRMT6, MAD2L1BP, CRELD2, BTF3L4, TWIST1, SPRY2, ARF3, SF3B1, EGLN2, POP7, RBM28, HSBP1, EZR, RPL41, SAR1B, SSBP4, HNRNPL, EBP, SMDT1, OCIAD1, SCARB1, MT-ND5, SLC25A4, TMEM129, SUB1, TM9SF3, NOP58, HSP90B1, BSG, PTOV1, CNOT7, ANAPC11, TMA16, EIF3K, AP1M1, NDUFA6, FNTA, C11orf24, HMGN3, IP6K2, TSR3, RSL1D1, BLMH, CLPX, PLK1, MCM5, DHCR7, MMP2, LYRM4, DLGAP5, EEF1G, SMARCA5, B2M, HNRNPA1, TIMM21, ARL6IP5, RSBN1L, CALU, CD164, FAM222A, MTFP1, CDKN1B, ORC5, DNAAF5, POP4, RALA, GALNT11, M6PR, RUVBL1, TUBB2A, ACOT13, ATP5F1B, OST4, OGFOD1, MRGBP, TRAF2, ERH, REEP5, FDX2, GET4, FMC1, TMX1, MRM2, ERGIC2, PHOX2B, DKK1, DNAJC1, ACBD6, GCC1, SMG5, RPL28, UCHL5, ETF1, SUPT16H, DAZAP1, RBMX, ZNF830, RAD23A, PAK1IP1, CNOT1, ALG2, RP9, CYGB, EPAS1, EIF3A, ITGB1, PWP2, AHCYL1, HMX1, C11orf58, SPG21, VARS1, ELOVL5, MRPL17, ARIH2, SEC11A, CYCS, PDAP1, THAP5, RPL5, TMEM167A, FJX1, HNRNPC, PNN, MRPL32, KDM1A, CMSS1, SUMO1, BUB3, IPO7, TDP2, GNL3, HNRNPH2, MED6, COPS6, PIGX, DOK4, OGDHL, SLC25A17, CHRNB2, UMPS, SERBP1, RET, RPL3, SNRPF, PGAM1, ZNF787, RPS6, YKT6, ZFR, RDH14, MRPL20, CFL1, RHOQ, KIF4A, COX4I1, MT-CO1, ATP5MF, ARPC3, HSPD1, ZMYND19, CBR1, TBCB, ADSS2, SF3B6, PSMB1, LRPAP1, EEF1E1, BOD1, ABCE1, TM2D2, ATP5PB, HERPUD1, CLNS1A, CTSC, MTDH, GNAI2, APLNR, NOP10, CENPF, LAGE3, DYNLL2, CDC34, TIMMDC1, MT-ATP6, ILF2, RAE1, VPS39, LRFN4, CHRNA3, ANAPC1, EEF1A1, EIF2AK1, PSAT1, SCCPDH, SLC10A4, COASY, SENP2, SARAF, NEFL, CUEDC2, LMO4, C3orf38, FAM241B, CORO1C, IER3IP1, GRPEL1, RFC4, POLDIP2, CDH2, IGF2BP3, C9orf78, CENPB, CYP51A1, HACD3, RPS16, FXYD6, PCMT1, CANT1, PRCC, CNBP, MRTO4, GEMIN7, KARS1, ARPC1A, TUBA1B, CAB39, AURKAIP1, CCNA2, LOC112694756, PDIA3, KPNA3, XPO6, RHOG, KBTBD2, SKA2, MLXIP, HPCAL1, DHX40, NAA20, PXMP2, QDPR, STAC, MRM3, ARF5, NOL11, RAB9A, GRSF1, INTS11, MTA1, SMIM15, MT-ND4, RPS24, CHST14, RBBP4, EID1, HMGB1, TACO1, COPS9, ATP6V0C, TSFM, RBM42, EIF4A1, SH2B3, SIGMAR1, TMEM108, GARS1, FAM216A, NELFB, ITM2B, MORF4L2, STMN1, RHOA, DHCR24, HSPA1B, CCDC127, NDUFB4, U2SURP, NSG2, MGP, TMED10, MRPS35, NALF1, FADS1, TACC3, CD248, SPTSSA, NACA, RBM22, AP5M1, BEX1, FDX1, STARD3NL, VKORC1, PSMB5, MRPS30, AREL1, RTF1, AGPAT2, MYDGF, DDX18, EIF4G2, RNF7, KCTD3, CADM1, NUBP2, SKIC8, RAB35, RHOB, RAMAC, TKFC, SAPCD2, THAP11, GHITM, LGALS3, ZNF629, CERK, ALCAM, NDUFA2, CDC23, DNAJC9, SUMO2, SEC22B, PKM, HAND1, C1QBP, CDV3, SLC25A3, PPP2R1A, SRXN1, RPS4X, PIP4K2B, TOR1B, VOPP1, TXNL1, CDR2, MRPL10, CHCHD3, PRMT1, FCF1, PGD, FBXO8, RPS25, LSM1, FEN1, H2AC25, CPLX2, TXN, PA2G4, CRLS1, FAM181B, PMAIP1, IRF2BP1, RAB33A, IER3, RPS19, EIF2B1, SLC39A14, SQSTM1, EIF4E, ST13, R3HCC1, RPL4, UBE2I, L1CAM, BCKDHA, PCOLCE2, MYO1B, RPUSD4, BNIP3, SETD3, PFDN1, RGS5, RPN2, PSME3IP1, MRPL23, HEBP2, NSA2, PRKCE, SNRPE, CDK9, B3GALT6, ARHGDIA, PHYHIPL, ATP1A1, IRAK1, VDAC3, TRIM24, IPO9, MRPS17, TPT1, SNU13, FLAD1, CS, UBE2V2, ASCL1, THAP4, CD2BP2, DTD1, SEPTIN7, ATP1B3, KDM2A, BZW1, NOAZFP, RPL18, MRPL27, SYT11, TSR1, PRR7, DTYMK, RSRC2, CD276, PRSS3, VIP, UBE2J2, LASP1NB, TRAPPC3, LUM, GSPT1, ATG101, NIP7, MT-CYB, MCRIP1, TUBA1A, SMIM7, ZMAT2, DYNLT1, INSM2, UBA1, NDUFA5, SELENOF, EIF6, RPL21, INAFM2, CCNC, KCTD5, ARHGDIG, GSTO1, IFI27L2, DCUN1D5, GON7, RRAGA, BMS1, CTSB, TTLL12, IRF2BP2, CHKA, WBP11, SNX19, STAU1, DNAJB9, KIFC1, TFDP1, LIN28B, CXXC5, ITGB5, SLC16A1, DUSP1, CNPY3, YWHAG, MARCKS, SEPTIN11, TAB1, HMGB3, RAB2A, LBR, DEXI, URB1, PSMG3, ISOC1, PNO1, GYG1, EMILIN1, PNRC1, WDR3, LLPH, RPS21, CENPA, FARSA, RPS27A, TDG, BLZF1, IER5, PPDPF, SF3B3, TMEM259, ARPC5, LAMP5, ORMDL1, BCAS2, TMEM106C, FOXK2, CHGB, GINS2, ARMC1, SMIM12, PHOX2A, BOP1, PPIL1, BTBD1, EPDR1, ERCC1, DNAJB1, ITFG1, TOR3A, IFNGR2, RAB22A, RPL15, SERPINH1, MED27, BTF3, ENSA, MRPL43, RPL36, NDUFS6, SARS1, AP2B1, TRIM14, MTSS2, UBE2D2, DERL1, YAE1, SMCO4, RAB3C, CDK16, PFN1, ARL4D, MRPL40, MAPK1IP1L, OTULINL, CDC20, SAE1, ELAVL3, COX7C, GGNBP2, INO80C, ILF3, RPL32, RPL7A, UBE2H, TRIR, PDIA6, PYCR1, CIAO2A, NAA15, PDRG1, DHX15, SMIM10L1, RPL26, KHSRP, HS3ST2, INSIG1, ACTN1, ABHD12, CBX4, GOLT1B, EIF5A, TMEM115, DUSP3, BAZ1B, GRWD1, ISL1, MCM2, UBE2D3, PBK, NOP56, TIMM23, SLC30A5, DOLK, BRMS1, SRM, CISD3, GCN1, ITM2C, COPS2, PDS5A, MGAT2, FSCN1, SHF, PWP1, XXYLT1, LSM4, TOMM7, NEFM, SF3B5, SUPT6H, PSPC1, COPE, CNIH1, DLK1, PIGU, MRPL46, SMARCC1, MICOS13, OLFM1, IRF2BPL, LYPLA2, HSD17B12, NRCAM, NAA25, HSP90AB1, JUNB, LRRC59, TMEM126B, BLTP2, RPS11, MAEA, RPL10, TIPRL, NMD3, MRPL38, HMGN4, SC5D, RPL34, F8A1, PRC1, NDUFS4, SLC9D1, CSTF1, YWHAQ, GDI1, KLF16, PACC1, FN3KRP, FAM174C, NUP133, USP10, AGFG1, MFAP1, TRAF4, ATP5IF1, TMBIM6, APEX1, EIF2B2, NAP1L1, CSTB, H3-3B, SLC25A39, GORASP2, PRRT4, C11orf96, TUBG1, CFAP97, MBTPS1, MRPL4, SLC35B2, RABL6, SUPT4H1, SGO2, MT-ND2, PRSS12, TPBGL, CKAP4, RNF26, SCHIP1, HDAC2, RPL24, SURF4, GEMIN6, SAP30BP, UCKL1, NIFK, TXNRD1, SKP1, DPM2, POLR1F, NUDCD3, PCBP2, METTL9, TWF2, CHGA, SRP19, ENPP2, UCHL1, NIPSNAP1, ABCB1, E2F1, RRP15, GNG4, TRIP13, SCAF1, ZNF580, YY1, MPST, MRPL47, SNRPB2, HSPA8, KHDRBS1, KATNB1, SDHA, COXFA4, AIMP2, PGP, POLR3H, RAP1B, RPP25, ATCAY, RAB7A, LGR5, SEPHS1, RPL8, HMGB2, E2F4, YBX1, ABRAXAS2, SRP72, TOMM70, FAF2, MRPL9, LMNB2, SART3, RPL12, HADHA, NUDT3, FAM163A, MARCHF11, CAPZB, USF2, NUP188, AFF4, CCT8, TUBB4B, TOR1A, REXO1, CEP55, PPP4C, SMN1, IGFBPL1, RBM8A, DUSP6, GNG11, RPLP2, RAC1, MRPS24, TMEM70, HADHB, NDUFA8, BCCIP, LYPLA1, RTL8C, ANP32A, IGFBP2, CHCHD10, ANKRD54, CSNK2B, S100A6, ADRA2C, NPM3, ZNF22, RECQL, TARS1, DCTPP1, C1orf21, SPPL3, PSMD7, EIF4EBP1, RNF187, RCOR1, CLIC4, SFRP1, TOMM20, JAGN1, TIMP2, GAPDH, PGAM2, ZNF503, APP, TM9SF2, MARS1, EXT1, MRPL15, DR1, NUS1, NDUFAF8, RBM4, TUBB6, MAGOH, NDUFB11, XTBD1, CDK2AP1, UBE2Z, SPIN1, TAF7, PSMA6, PAGR1, DHX9, NEFH, NDUFAF2, RAB1B, DDIAS, RAN, CDC5L, PODXL2, BAMBI, MLX, HSF1, SDHAF3, TMSB10, ACLY, PSMD3, FARP1, CHTOP, RPL13A, CDT1, SLIT3, PLEKHO1, SLC25A44, SART1, TPM4, UBE2O, AGGF1, SF3A2, NSUN2, SLX9, YARS1, MRPL34, RANBP6, RPL38, KIF3B, RTN4, RPL23, RTCB, COA4, PNMA1, ATP5PD, WDR5, RERG, NCBP2AS2, TMEM242, RPL39, SOX4, BANF1, ANP32B, SNX7, UBALD2, SELENOK, SDF4, TPR, CAMK2N1, COPB2, VASH1, ELK3, CBX5, RDH11, MT-ND4L, GALNT2, JTB, RNF4, UQCC5, LONP1, RRS1, PPP1CB, QPRT, CCT4, DUSP12, MSANTD3, SCO2, TCF3, TRMT10C, MUL1, EID2, SRPRA, FOXM1, ALDH7A1, NCOA4, ETV5, ANXA5, TOMM22, MRPS12, KLHL9, DYNLRB1, SRSF3, PTPRN, DDX39A, SELENOT, MT-ND1, CALM1, SHD, GTF2F1, UBQLN2, CFAP20, PPP1R10, IST1, SDF2L1, EIF3G, ALKBH7, SCG2, MT-ND3, ATP6V0E1, DUSP4, EIF1B, EEF1B2, TOP2A, SUGT1, SIAH2, EIF1, RFC3, PYGO2, RPA3, ARL2BP, RTF2, SRSF2, GOLM1, TBC1D9, DNAJA2, MED28, PMVK, ALDOA, PDCD2L, RPS13, TFPI2, SPINDOC, OAZ2, THY1, ARF1, COX5A, FAM3C, MAIP1, PEG10, PPM1G, HSPA13, FAF1, BFAR, RWDD1, LAPTM4A, AP1S1, C14orf119, UBE2R2, RBM14, BCAT1, S100A11, RPL6, ASNSD1, RCC2, MCM7, HSPA4, RPS17, EMC2, PREB, PTGER2, NCOA5, UBE3C, SRRD, CALM2, PDCD5, EIF5B, MT-CO3, UBE2S, TMED2, ASL, IQGAP1, ARL8A, VPS37B, PUDP, CTDNEP1, SMIM26, SDHAF1, DNAJA1, AATF, TFB2M, RAMP1, STIP1, PGK1, PLAA, RPL29, HINFP, CHMP5, CCDC102A, RNF25, PPP2R5C, SEPHS2, EIF3D, LGALS3BP, RNPS1, MLLT1, ELOF1, GNA12, TTC8, EDF1, JUND, MIF, TUFM, CACTIN, TRAF7, DLD, MRPS34, SNRPN, SLC61A1, RPA1, TRIM27, UNC13A, CDCA5, EIF4A3, ECD, PPP1CC, AHSA1, VPS72, DYNLL1, AASDHPPT, RPL27, ERP44, UFD1, LPGAT1, OSER1, TRUB2, CSK, MAB21L2, PRPF38A, PCID2, RBAK, UBE2T, ZNF358, MSMO1, RRP36, TPX2, APEH, TRIAP1, RPL10A, EEF1AKMT4, RPLP0, TIMM22, EXOC4, MKRN1, C6orf120, MRPL41, FUBP3, PPIB, SLC25A5, GATA2, GOT2, PCLAF, TXNDC5, DIAPH1, CMC2, SLC38A2, PEF1, GTPBP4, RACK1, SMIM30, SPCS3, SURF6, UBC, DBH, PHF5A, RAB11A, MRFAP1L1, ENDOG, WDR43, AAMP, TSPYL5, ETFB, CCDC85B, MED13, PPP6C, NRAS, RAB18, RPS27, CLIC1, PKN1, TXNIP, UBE2L3, PIMREG, MAGEF1, RAB1A, MICOS10, LGALS1, AP2S1, HSPA9, DKC1, SLC71A2, GTF3C4, LPCAT1, JPT1, MRPS23, COX6B1, HPS6, CDIPT, COPS5, PIM3, ARVCF, GLS, GABARAPL2, PDCD11, TMEM203, PIK3R4, GNAQ, SLC25A38, EIF3B, RPL35, RPL30, TMEM18, RPS3, PPCDC

Column: 41698_2026_1278_MOESM3_ESM.xlsx-Supplementary_Table_9-Gene_name
Genes (1954): FTH1, RLIG1, PCK2, TRIM14, ABHD2, ATP6V1G1, DDX21, CMTR1, CYB5A, PRRC2B, TTC8, PSAT1, FEN1, PDCD2, ISY1, COX16, CAPRIN1, PRKDC, CRELD2, ZNF503, DYNLT1, DHCR7, CLPTM1L, TMBIM6, VBP1, BTBD1, DNAJB6, MT-CO1, CPNE3, CCDC71L, TM9SF2, IER5, POMP, SERTAD1, RP9, MRM3, NT5C, SMCO4, CDK9, AP1M1, PDE7A, SGCB, DNAAF2, BTG3, ARMCX6, PDXP, RPL12, OGA, TFPI2, MRPL24, SCARB1, POLR1G, UQCC4, UBE2S, CANT1, EFNB1, MRPS7, FRG1, TIMM8A, RERG, CPSF2, ARHGDIG, BRK1, AP3S2, XRN2, BIRC5, TXN, CHST14, CHMP1B, INTS5, NDUFB10, NDUFAF4, IL10RB, COX8A, SCARB2, VAMP3, REXO2, RRP8, EEF1A2, SLC10A4, PDE6D, THAP4, CBX5, DDX18, RPS12, SLIRP, LRRC59, TMEM151A, ATP5PF, JUND, MREG, CSDE1, ACOT7, SKP2, NEK2, LOC102724023, HIRA, SMIM20, CWC25, SEC22B, CDCA4, SMG5, NUFIP2, BCCIP, ACTL6A, CNBP, LIN28B, GALNT1, E2F1, LAMP5, SDF4, MIF, UQCRFS1, TRAF4, SCG3, ERCC1, RPS15A, RABL6, UCHL1, GEMIN5, TARS1, BRI3, MRPS24, PPP2CB, PDIA5, ARPC2, SRP9, HNRNPK, COX7B, AGGF1, RPN1, WDR33, ZMIZ1, SMARCE1, MTDH, SRSF6, ENSA, MDK, RBX1, PSMA4, RPLP2, SMAD6, AVPI1, METTL2A, CNPY2, BRIX1, H2AZ2, DDIT4, CCS, COX4I1, RPUSD2, TXNRD1, ZC3H18, CHCHD2, PRSS3, ZNF581, FAM32A, COX6B1, RAB9A, NDUFA1, DARS2, SLC30A9, TXNIP, SPRED2, UBA52, KCTD5, EI24, RPL17-C18orf32, LAMP1, NANP, EIF3K, RSL24D1, PEF1, VPS26B, EDC4, P3H3, PDIA3, RAB11A, ATP5PO, EIF2A, RPP25, BCAT1, GTF3C4, SIX3, TFAM, SOX12, MEX3C, REXO4, MAD2L1BP, KLF16, PSMD7, SLC25A17, NFKBIA, GPI, PRRT4, PPP1R3B, RPL27, FARSB, ARC, TBCC, ZNF358, BUD23, PDIA4, EIF3C, GCAT, SEC62, SUPT4H1, FBXO8, GLRX3, DTYMK, TDP2, RRP36, COA3, ADIPOR2, LSM4, HOXC4, TFB1M, SNAPIN, AGPAT5, CDCA5, ATP5IF1, ANXA2, RMI2, EIF4B, SLC61A1, RPS19, PTRH2, LLPH, EEIG1, C5orf15, SPC24, SNX17, PET117, PPP1CB, MRPL23, YWHAH, MARCKS, SMIM15, RAB7A, SLC25A39, PCMTD2, PIGX, DYNLL1, TSPYL5, NPY, SCCPDH, YY1, GET4, RGS5, SLC25A33, GOLT1B, C6orf120, H3-3B, PRR11, FTL, ANAPC7, ARL4D, DDX27, SRRM1, NUP133, NRCAM, ZW10, YTHDF2, NDUFC2, RIMS4, ACAP2, KHSRP, EGLN2, SURF6, YKT6, APH1A, MRPS26, RTL8C, VPS29, CALM3, GTPBP4, SCD, PLTP, DCN, FAM174C, ISOC1, PRC1, PRCC, RAB10, HNRNPH2, DEPDC1B, CDCA3, COMT, CHCHD10, TUBB3, VPS72, YTHDF1, MAB21L2, MZT2A, MED9, CTSC, PKN1, COMMD8, SLC1A5, MRPL9, RETREG2, FBXW5, AIMP2, MRPL48, SFXN4, SCAF1, DHX9, EID2, POLR2D, TPBGL, RPL18A, COASY, FLOT1, IGFBPL1, TMED9, KLHDC10, MRPL44, EIF2B1, TMX2, SHF, TPI1, CAPZA1, GOLM1, IFT27, SLC35B2, UBL5, NDUFB8, TOMM5, ZNF777, MVD, DNAAF5, MSMO1, GPAT4, CHAF1A, HDDC2, PCGF1, MRPS14, FASTKD4, NOP53, CENPA, SND1, GGCT, CCT6A, PLOD3, RPL18, ID3, RPS3A, RPLP1, KLF3, EIF4A1, PTEN, EIF3J, ABCB1, COPB2, KLF7, HSP90AA1, TIMM17A, VGF, FKBP1A, TARS2, MED28, EIF3B, RALY, INSM2, NELFB, EIF5, MRPS35, MRFAP1, LRRC8A, SF3B4, CDK4, POP4, SHMT2, UCK2, COQ4, NUP205, HAUS1, UQCRH, APEX2, SERBP1, NCAPH2, BLOC1S4, SLBP, ZNF22, COPS2, PTGES3, XAB2, PURB, CACNG4, GOLIM4, CRMP1, CHRNA3, STARD4, TMEM145, KATNBL1, RPS7, MRPL11, SAP30BP, CHST10, CNOT1, MMP24, MT-ND1, SLC7A1, MRGBP, BZW1, SPPL3, MCL1, STOML2, ORC5, VPS25, NUCKS1, C1orf122, NAB2, SMU1, RPS3, PLK1, TIMP2, DDX23, XBP1, CHAF1B, IAH1, DDX55, MRM2, SEC11A, KIAA2013, WDR45B, OGFOD1, ADAM15, MRPL57, SLC38A2, CKS1B, MARCHF4, P3H4, RBM8A, WDR5, TRIM27, MRPL32, MFAP1, RAMAC, CSNK1A1, C17orf58, NAP1L5, MRPL55, KCNJ8, NSMCE3, MT-ND4L, MAP1B, UBE2D2, MLLT11, MT-CO3, APIP, FZR1, TACO1, IST1, ARL6IP5, RBBP4, DBN1, TUBB, PARVB, RNF26, PPP1R15B, NAP1L4, CWC22, ITM2C, RBMX, CLIC1, TRAF2, DNAJC3, ALCAM, PCBP1, DPM1, RDH14, NSUN2, STAC, IARS2, TUBA1B, CNIH1, NEFL, PTPRN, FAU, TAF11, MTHFS, CDKN1B, PSMA1, MSRB1, PAPOLA, PPA1, TUSC2, RPL37A, RSAD1, APOLD1, CCNA2, RACK1, VASN, TUBB4B, DPCD, ATP5PD, HARS2, FDX2, LSG1, SMIM10L1, EXOSC4, CDK5R2, MRPL38, NDUFV1, GTF3A, EMC9, CENPV, FAM120A, RGS16, JMJD6, FABP5, KDM2A, PSMD3, GCSH, IRF2BP2, PABIR1, URB2, RAVER1, ACBD3, HSD17B11, PDCD10, MXRA7, EIF1, RBM18, C1QBP, EXOC5, GRK3, SAMD1, SEC24D, RPS17, ME1, DNAJC1, TPM4, H2AZ1, MRPL45, DAP3, FNBP4, COPS7B, ILF2, TMEM115, SIAH2, HSF2, PDGFRB, HNRNPA2B1, ALKBH4, RTRAF, MAN1A1, SFXN1, THAP3, MRPL27, RASL10B, MRPL3, CCDC6, AK1, MPLKIP, FAF1, RPL41, HSPA13, DNTTIP2, SF3B3, ICE1, PLP2, KTI12, NAA20, SLU7, CPSF4, NAE1, CCNB1, TSSC4, NACC1, USF2, HSPB1, WBP11, HNRNPF, EIPR1, XPO6, PRPF31, PES1, BRMS1, RPL4, SLC71A2, MRPS30, CFAP97, DPH3, TMED2, TRAPPC4, CKB, FKBP8, FADD, SAPCD2, ACTN1, CNPPD1, FEM1B, CCNI, HNRNPU, CHTOP, CCDC85B, VEGFB, PSMA7, YWHAE, TMX3, RAB5IF, YAE1, PPIF, NUP42, LMO4, NCAPG, PSMG4, RPL5, SRP14, PLXND1, PRMT6, FARSA, KDELR2, ARFGAP1, COMMD7, PNMA1, UBALD2, TPM1, HAUS2, TMED7, PEX14, MORF4L2, RTF1, TMEM167B, BLMH, CDC123, CPD, ARL6IP1, ZNF451, BFAR, FOXK2, MRPL36, GADD45A, GFUS, NAT10, UBE2B, KIF5B, IRS2, PMAIP1, G2E3, ABHD17B, GEMIN6, RPS20, ISL1, EMC6, SNX12, TMEM123, MMD, TMX4, GGA2, LSM14B, DUSP7, RAD23B, RNF44, COX19, CHCHD3, CCDC59, UBA2, TCFL5, CYGB, DEXI, BTF3L4, CYCS, CDC42, TMEM203, INAFM2, TRAPPC2B, NUBP2, FUCA2, RNF4, PYCR2, CCDC127, MRPL50, TSC22D1, TIMM9, DIAPH3, ARL8B, RANBP6, MPST, TPMT, SAR1B, TSPAN7, CDH2, PA2G4, PCIF1, BCAS2, ULK1, DONSON, MRPS34, SNRPE, ATP1B3, CENPX, PDIA6, DCAF7, CMC2, POLDIP2, RCN2, ARHGDIA, LTAP1, ZNF706, CDR2, UBQLN1, PRDX3, NUCLEOLIN, SNRPB, SENP3, RPS13, RET, TMEM179B, JTB, MAEA, PACC1, DECR1, TOR1A, PCMT1, NINJ1, HADHA, SDF2L1, ATG4B, ASB6, SCG2, MTFMT, TMA16, SF3B2, RAB11FIP2, CAMSAP1, CTDNEP1, EPAS1, ZNF593, ERG28, TOB1, EIF2S2, KLF10, PKN3, SH3RF1, TOP2A, TUBB2A, CIAO2A, RRS1, SRSF3, RPS19BP1, UBAC1, MTFP1, SPG21, UBE2J2, NME3, IPO7, YBX1, ERAL1, SBDS, TRAF7, H2AJ, NDUFA6, PSMC1, DLK1, APP, PDCD2L, WDR3, NMD3, L3MBTL2, CDKN3, BAG4, RPL7, C14orf119, CDT1, LPCAT1, GABARAPL2, UQCRC1, PTGER2, NDUFB7, PDRG1, SRRD, STRAP, RHOG, JMJD8, RHOBTB3, SRSF10, DAD1, TWIST1, MT-ND5, B3GALT6, ZC3H4, TPR, PTPMT1, THOC6, SRSF4, TMSB10, MKNK2, UBE2V2, CHP1, METAP2, ATP6V0E1, RPL22, SSBP1, SMARCB1, HIBADH, GDI2, INTS13, PGP, TMEM70, SSB, CD320, PRPH, RCE1, GEMIN7, GAP43, RSL1D1, NUP210, IER5L, MIS18A, GCN1, MZT1, RPS18, NIP7, PSMC5, DCTN2, MRPL12, DDIAS, MRPS15, CCT2, POLD3, COX5A, HEXB, MOB1A, MYCBP, METTL9, NUDC, CNST, MAGEF1, RNF8, IRAK1, PIMREG, CCT7, JUNB, SQLE, CISD2, EID1, TARDBP, RPS10, MT-ATP8, SYNPO2, SLC39A3, NDUFAF8, MRPL20, ADAM10, RPS9, CLPX, VDAC1, EMG1, NUDCD2, AKR7A2, BANF1, GLO1, CARHSP1, RPL21, LAMTOR1, RNF7, HNRNPM, RPL14, ATCAY, PLXNA1, ALG3, INA, RPL27A, RSRC2, UBB, MAPK1IP1L, CDC42EP4, MNAT1, TELO2, RPS27A, SNRPB2, SDF2, MESD, CSK, MLLT1, RPL36AL, FYTTD1, OXLD1, TMEM14B, SRM, ZNF787, CKAP5, UAP1, TRMT5, GHITM, GRSF1, SHD, GMPS, ECI1, PPP2R2A, EXT1, PSPC1, RPS23, CDK2AP1, ZNF830, DRG1, OLFM1, EEF2, ELAVL3, ZBTB2, TMEM11, SIVA1, RBBP6, SEPHS1, PEBP1, AKR1A1, LYL1, POLR3H, HSF1, SRA1, FDPS, SDC2, NUSAP1, TM2D2, WDR77, COPZ1, SRP19, MICOS13, UBE3C, PUSL1, TRIR, CDCA2, PRPF38A, SELENOF, COQ5, POGLUT2, MRPL54, ADPRS, CMAS, THY1, TCEAL9, RPAP1, POLR2C, TIPRL, OAZ2, NAP1L1, MRPL16, RTCB, SPTSSA, FSD1, SEPHS2, TMEM120A, CCNQ, DHX38, MRPL43, STMN2, MAGOH, EIF4E, PUM3, DNAJB1, ZNF775, ADSS2, NAF1, EIF3G, ERP44, PMM2, ABHD12, GAL, AP2S1, PABPC1, ARF5, PGK1, SLC35G2, MSANTD3, KIF22, TENT4A, APRT, SUMO1, BZW2, RPL19, CARD19, PRDX1, ATP5F1E, FAM163A, BEX1, RBM15B, IP6K2, HSPA1B, NDUFB5, SDHAF1, ZNF579, DDC, PLEKHO1, LEPROTL1, NDUFB3, FUNDC1, TSPAN3, RPL35A, PPP4R3A, TMOD2, PGAM5, PDS5A, UQCRB, RNPEP, SYNGR2, NPM3, RDH11, MIA3, ARF1, DDB1, GYG1, DAZAP2, RPL34, NUP93, MTHFD1L, GTF2F1, PSMG3, RRAGA, GMNN, SNF8, PDIA2, POLR3K, TKT, NSMF, SLC71A1, CETN2, CALM2, GNL3, JPT1, PPP1R9B, PSMB5, MT-ND2, MRPL46, HES1, RPL13A, PAK1IP1, RNF181, RRP15, DPP7, SH2B3, CCNB1IP1, TOR1B, PNO1, EIF4G2, MYL6, ATP5ME, RPL26, NCLN, SRP68, CBX2, SF3B5, EEF1A1, ARPC3, H1-0, ISCA1, SPCS3, DPH7, THAP7, ETFB, RPS28, IGFBP4, TSR2, PWP1, RPL8, DOLK, SPCS2, CALM1, HINT1, PFN1, HSBP1, PPM1B, CCZ1B, SSR3, SLC5A6, DAPK3, NIPSNAP1, B3GNT2, PSMB1, LMNA, TOMM20, DNAJA3, SSU72, GPR27, NUS1, STUB1, CBX3, DDX17, CSTF1, RPL29, UBE2E3, EPRS1, TUBB6, DGCR6L, NOP10, MRPL21, ATP5MC3, GDE1, SKA2, SRP72, VKORC1, NTPCR, MSX2, CHPT1, DMAC1, TIMM23, AASDHPPT, SMN1, GSTP1, SRPRA, CENPF, HTATSF1, PANK3, RGS2, R3HCC1, UBE2N, CYB5R1, ABT1, ARFGAP3, CBX4, VOPP1, DLD, RPL3, BGN, PRADC1, TSR3, THAP5, MLST8, C1orf35, GPN3, SMIM30, NDUFA13, SNX3, PHF5A, EIF2B4, GUK1, MRPL10, MT-ND4, UBE2K, MRPL4, GRPEL1, TP53I13, ATF6, UBE2M, NUDT11, GTF3C5, CTSD, MED4, GNA11, TMEM97, PAGR1, ISOC2, NSUN5, EAPP, MCM5, CDC37, TCEA1, PCLAF, GAPDH, SGTA, RAC2, EIF1B, IRF2BPL, GINS2, DARS1, SCHIP1, PCNA, SFRP1, PARL, HACD3, POLR1F, NUDT3, RPL17, TRIM24, RAN, HYOU1, HSPA4, CDK16, PRPF18, TCEAL8, NOSIP, KCTD3, VARS1, CD248, ELOF1, BAZ1B, PTTG1, TFB2M, OCIAD1, PTCD1, ANAPC16, PHOX2B, SGTB, RPS16, CCZ1, ETV5, LAMTOR4, PRKCE, PDCD11, CDCA8, TRIB2, ASNSD1, TMEM259, RBM4, FASN, TOMM40, METTL23, ASF1B, NCOA5, TRIM28, SUPT16H, C11orf98, HMGN4, LRPAP1, C19orf53, RNF114, LGALS3BP, MED27, PYCR1, NAA50, MARCHF11, TRMT10C, ARAF, RIMS3, NOB1, WIPI2, RPS25, ASS1, HCFC1R1, AKIRIN2, TIMM29, CCT4, RPL15, GON7, NR2F6, SEL1L, BLTP2, SNRPG, RBM28, FAM222A, KIFC1, RBAK, MAIP1, GTF2E2, CHGA, M6PR, MEX3A, MRPS23, NGRN, OSER1, ARPC5, GLRX5, FAM91A1, SARNP, ANAPC2, MDH2, CD81, OAZ1, TOX, NUTF2, CCNB2, F8A1, ATP5PB, RPS11, ERO1A, TIMM21, NIFK, LUC7L3, DNAJB9, IMPDH2, CACYBP, NUDT1, PRDM4, ARPC5L, MT-ND3, ATP5F1B, ALDH18A1, HBQ1, ARPC1A, FAF2, UBE2L3, CSNK1G2, PNRC1, TFDP1, JPT2, HSPD1, SNRPA1, MYCN, DDX41, C8orf76, HDAC2, LAPTM4A, PIGU, SDHD, RPS4X, CENPU, PHYHIPL, RPSA, NBDY, UQCC5, CD9, DHCR24, TUBG1, EEF1B2, PWP2, TAB1, BTG1, NDUFS3, MT-CO2, RAMP1, SARAF, TIMM22, FBXO22, LRRC61, BAMBI, YARS2, LMNB2, SEPTIN11, GATA2, NHP2, CHPF, FOXM1, NXT1, NKX6-1, ANAPC1, PPIA, LONP1, ATP5F1C, NOP56, TTC1, EEF1D, TMEM165, PLOD1, HSPA9, EIF3E, RASSF3, NUBP1, PTMS, MMAB, DIPK1B, SNRPD2, TPX2, APMAP, FKBP10, POLR1D, UBE2R2, DUSP4, TMEM160, SNU13, ST13, RRM1, THAP11, MCM2, MRTO4, SSR4, SLC16A1, GSPT1, KLF13, TMEM60, CRLS1, TAF1D, TLNRD1, HS6ST1, ACTB, DLST, STK24, ABCE1, NANS, TAF7, DHX36, MYDGF, PPP1CC, NOL11, UBE2C, EPN1, PGRMC1, HSPA8, AARSD1, RAB35, MMP2, PRPF19, SYF2, HSD17B12, PHOX2A, SLIT3, MT-CYB, CERK, PSAP, LMNB1, RPL13, GNL2, HERPUD1, RPL28, RPS2, RPL31, DERL1, PLD6, UBL4A, REXO1, LGMN, CCDC167, UQCR11, RPS8, TFAP2B, C12orf57, ANAPC11, TIMM10, RPL39, SSR2, SSBP4, CHKA, VDAC3, YWHAG, CPLX2, SDHA, RFXANK, VCP, RHOU, TOR3A, RHOQ, CEBPZ, SGPP1, ILF3, CRACD, RPRD1B, KCTD10, DUSP1, DEGS1, PPP2R1A, TRAPPC3, NAPA, KNTC1, ZNF766, RNF10, MRPL17, HSPE1, CBR1, PAQR4, TIMMDC1, PRR7, HAPSTR1, NDUFS6, VDAC2, AAGAB, MLX, POLR2E, WDR46, CENPB, TAF5L, CDC34, LAMP2, METTL3, MRPS6, SMIM26, IMP4, PTMA, PINX1, RABIF, MRPL15, AHCYL1, CD276, MEAF6, ARL1, ELOB, HNRNPUL2, ID1, TRIP13, S100A4, MANF, RPS21, BOP1, GSPT2, KIF3B, PFDN5, CIAO1, HS3ST2, PIM3, RPS5, LGALS1, KIF20A, POLR2H, RAB3A, PIK3R2, SRSF8, GDI1, CCT5, ATP1A1, TMEM223, EEF1G, UFD1, SPDL1, RPS27, EBNA1BP2, RPS14, DTD1, B4GALT3, AGO2, DYNLL2, GTSE1, PRELID1, ASF1A, RPL6, SUGP2, SNRNP40, PMVK, IER3, RTN4, DOK4, RGS3, INCENP, PRXL2A, MRPL14, BNIP1, ITM2B, FSCN1, COQ9, HSP90AB1, NEFM, TRAPPC5, LSM1, RCC1L, XPO7, CREG1, KLHL13, H3-3A, TPT1, TIMM8B, NOLC1, NPM1, RPL36, CX3CL1, BMS1, TP53RK, NUP188, COG2, USP12, LRWD1, TMEM230, ZMYND19, MESP1, PHGDH, TMEM106C, RPL10A, CUL4A, AHSA1, HACD2, KIF4A, SORD, ATP5MG, KBTBD2, CCND1, BAG3, ENOPH1, SETD3, PSMD9, JAGN1, MRPS17, TUBA1A, GRK6, SAMM50, CNOT7, APLNR, MAPRE1, DDX5, CEBPB, IPO9, EMC7, GNAS, UQCRC2, MGME1, HACL2, CSE1L, EMILIN1, PFN2, ABCF2, CDC42EP3, EIF3H, RAB33A, CCT3, TUFM, BOD1, TSC22D4, RRP7A, KDELR1, METTL5, RAP1B, XKR7, CHGB, BAX, COXFA4, TRUB2, BSG, PKM, ZNF768, ARHGAP11A, TSPAN15, GOT2, FEM1A, HSPA5, HNRNPA1, UBC, PBX2, C9orf78, GRWD1, APEH, SCPEP1, CDC6, RANBP9, FAM163B, PYGO2, HMGB1, CREBBP, ESYT1, GTPBP1, RPN2, RAB14, UBFD1, SMARCD2, SNRPN, DNAJC9, ZNHIT3, HNRNPC, MRPL34, TBX2, SNTA1, MLXIP, RCC2, SLC25A5, COX7C, RPL38, SAC3D1, FUNDC2, APEX1, H1-2, XPOT, MRPL58, DDX39B, TMEM243, RPL23, FAM20B, NDUFA7, GOLPH3, CLTA, MARS1, RRN3, SKIC8, PCYT2, NEDD8, THRAP3, WDR75, ARGLU1, EIF3A, SUMO2, ENO1, PDAP1, FDX1, MXD3, DPM2, RUVBL1, CHRNA5, OTULINL, POP7, FXR1, CXXC5, HMOX2, DCUN1D5, COIL, REEP4, MRFAP1L1, UNC5C, IRF2BP1, GNL1, SF3B6, FUS, EGLN3, EIF4H, HAND1, CHCHD1, HNRNPDL, KMT5A, NCBP2AS2, CTNNA1, MED10, TLX2, EXOSC3, STK11, MRPS18A, PAIP2, EIF6, COXFA4L2, CAND1, CACTIN, MYL6B, PI4K2A, LPGAT1, SART1, SON, PCNP, SET, DCTPP1, UBXN1, PPP2CA, ATP6V1E1, PCDH1, FYN, ATF4, HNRNPH3, IDH2, RPA1, FBXL15, RPL37, URI1, WDR43, RWDD2B, RNASEH2A, NACA, TRIAP1, EIF5B, MGAT2, PPM1G, ATF1, PTN, B2M, SARS1, GADD45GIP1, CALU, RPL30, CCDC102A, LSM10, NECTIN2, KPNA6, BRAT1, IGFBP2, GNA12, TIMM13, NUP50, KCNH2, ZDHHC7, HSP90B1, LMAN2, YARS1, UTP3, C15orf61, TMX1, TBL2, RARS1, GALNT2, B4GAT1, HEXA, PMF1, HADH, AGBL5, PPM1A, GINM1, CFL1, KPNA2, DDX39A, DHX15, NSL1, PODXL2, STARD7, ENDOG, IQGAP1, PPP4C, GCC1, POPDC3, MUL1, HAGHL, ENKD1, CCDC97, FEV, VPS39, MMGT1, SMIM12, UROD, MED19, ZCCHC3, GNG11, RNF113A, HAND2, FES, RPL23A, BTF3, IMP3, RPL24, EIF4A2, PTP4A2, ATAD2, GNAI3, FN3KRP, BOLA2B, RRAS, SFPQ, LIG3, SCO2, UBE2Z, ERGIC3, HJURP, MRPS12, DIP2B, ELAVL1, CUEDC2, ENO2, HMX1, REEP5, RHOB, IFNGR2, ODC1, PELO, PDCD5, LRR1, RPS6, E2F4, BOLA1, PPP1R10, TSR1, NUDCD3, RYK, EGFR, EBPL, BUB3, DAZAP1, RBM22, RAB1B, MRPL41, MSL3B, ROMO1, S100A11, ALG2, MFSD12, RPLP0, PIH1D1, PGF, CRKL, PHB2, H2AX, TBL3, COX6A1, EIF4EBP1, ZNF146, PGD, MT-ATP6, FAM43A, TLE1, RPSA2, CMSS1, NHERF1, PPIB, DNAJA2, ATG101, IWS1, EMC4, VAT1, MARS2, RPS24, UTP25, NPIPB5, TMEM41A, CSTF2T, COA4, GAK, RAB8A, RPL35, C11orf96, CFAP20, SERINC5, GARS1, MAZ, PCBP2, RCOR1, PGAM1, RPL32, EFTUD2, CFDP1, UBE2O, SLC38A1, DKK1, SELENOS, NCS1, ZNF622, DYNC2I2, TPM3, LSM8, CD2BP2, NME2, TMED3, ARF6, EMC8, CLPTM1, EIF3D, CISD3, DDX24, DPH5, TUBGCP3, NT5C3B, SRSF2, NUDT22, CDC20, PSME3IP1, MKRN1, DNAJA1, KNOP1, NOAZFP, DCAF12, PRDX2, ERH, CHSY1, ALDOA, FBL, TCAF1, DUT, EDF1, PNN, BLOC1S2, EIF2AK1, PREB, RPL7A, NEFH, RAB5A, SSRP1, AFG2B, SURF1, CLIC4, TOMM70, NSG2, RRP1B, MRPS21, SCAND1, DCUN1D1, NUFIP1, ATRAID, THOC3, GATA3, DCXR, COX14, FAHD1, DDX54, RPL10, DDX28, PUDP, COMMD3, DNPH1, ORAI1, EIF4A3, TRAP1, NELFE, YDJC, SSNA1, WDR59, DDIT3, ZFP36L2, CRY1, RPL11, KMT5C, CKS2, DERL2, TMEM248, SNAPC5, WDHD1, BTBD2, GOT1, PSMB7
